Gene lists read by software from the paper's tables and supplementary files (Rummagene). Names were converted to human gene symbols, whatever the organism studied; row order is not kept.

Genes (5): C2, C3, C4A, C5, C6
Column: ADVS-11-2401383-s001.xlsx-Table_S2-Unnamed_1; ADVS-11-2401383-s001.xlsx-Table_S6-Unnamed_8; ADVS-11-2401383-s001.xlsx-Table_S6-Unnamed_11

Paper: PMC11434112
